Gene lists read by software from the paper's tables and supplementary files (Rummagene). Names were converted to human gene symbols, whatever the organism studied; row order is not kept.

Genes (11): ACTB, BASP1, CXCR4, ENPP2, GAP43, GFRA2, NELL2, NEUROD1, NFASC, NGB, NSG2
Column: nutrients-16-02727.nxml-Table_1-Gene

Genes (10): BASP1, CXCR4, ENPP2, GAP43, GFRA2, NELL2, NEUROD1, NFASC, NGB, NSG2
Column: nutrients-16-02727.nxml-Table_5-Genes

Paper: PMC11357018
